Paper: PMC9981965
Gene lists read by software from the paper's tables and supplementary files (Rummagene). Names were converted to human gene symbols, whatever the organism studied; row order is not kept.

Column: Table1.XLSX-Table_S1-Table_S1_Anoikis_Related_Genes-Search_Results_From_Gene_Cards
Caption: Click here for additional data file
Genes (739): SMARCB1, PRPF8, MAPK10, ABHD2, DLK1, EDNRA, CDK11B, RBL2, TFF3, MAP2K3, CDK11A, MST1R, FOXA1, CSF1R, GDF2, RET, PIK3CB, CSF1, CAV1, ZBTB7A, BSG, XDH, LAMC1, GRN, BIRC5, TF, IGF2BP3, ITPRIP, FOXC2, PLAUR, TGFBR2, ANXA2, SIK2, F10, ONECUT1, MTA1, SYDE1, KLF12, MMP9, VSNL1, PTHLH, SPINK1, SMPD1, SH2B3, IL1A, KRT14, KLF4, LYPD1, KEAP1, EEF1A2, PLAU, SRPX2, BAK1, RAF1, XIAP, HRAS, STK11, PRKCQ, CDKN1B, CLU, CHUK, USP9X, SPHK1, LAMA3, IL2, ZNF304, STRN4, TSG101, ZKSCAN3, CLPTM1, NDN, NR4A3, FAS, GLI1, IFI6, ATOH8, CXCL12, ADGRG1, CCT5, CHEK2, HGF, IRX1, VCL, CDX2, RANBP9, JUP, USP11, ROR1, SNAI2, DAPK2, EZH2, IVL, TLR3, CSNK2A1, GATA6, EIF2AK3, ANXA5, SRGN, SIX1, IL17A, AFP, BRD4, NRP1, HMCN1, MAOA, LPCAT1, ITGA3, GZMB, OLFM3, SRC, DIABLO, FASN, INHBB, BUB3, CAT, SMARCE1, SKP2, SORT1, PXN, CEACAM6, ACTB, LATS1, MDM2, BIN1, HTRA2, APOBEC3G, CMA1, RARA, SDC4, CTNNBIP1, CXCL14, MAPK3, WNT5A, ADAM12, PIN1, ETV4, INSR, VTN, CCL5, C5AR1, CARD10, TBX3, UBAP2, KITLG, MTDH, QSOX1, RHOD, IL6, SERPINA1, TRIP12, PRG2, UBR4, SSX1, INS, IGBP1, ILK, BMPR2, TLE5, FLNA, ARHGDIA, SIRPA, CYP3A4, SIK1, ITGA6, XAF1, PRDX4, BCL2L15, SIRT3, CBS, EP300, TRAF2, FER, MAP2K1, CASP7, SESN2, PBK, FADD, LGALS3, CBL, BMP7, IL1RAP, GRSF1, MOB2, PCNA, MGAT5, ETS1, KRT15, RPS6KA3, CXADR, MUC1, WWTR1, TRIM31, SMAD7, E2F1, BAX, SLC2A1, TRIM50, CD24, BCL2L1, PARP1, DAP3, SPOP, BAD, TGFB1, TP53I11, EGFR, CLDN1, MAP3K1, UBE2C, TRIM62, ELK1, HIP1R, SESN1, SIRT1, SALL4, SLC2A2, ELAVL1, S1PR1, CTTN, EPO, SEMA7A, IRF6, PPP2R1A, TAGLN, CXCL8, PTPN1, IGF1, LCK, SPTA1, ROCK1, LIF, LGALS1, ATP6V1H, CCN2, HDAC6, CASP14, CDC25C, PRKD1, VPS37A, CDH3, MEGF11, IGFBP3, DGAT2, NOS3, NNT, MMP13, VEGFA, PPM1F, CRYBA1, ISM1, SERPINB1, EZR, IGFBP5, BAG4, CDH1, PECAM1, LTF, NOTCH4, ICAM1, TCF7L2, FGFR1, TLN1, MPO, CAST, TGFB2, IL1B, NFKB1, CASP9, ZNF32, CASP8, L1CAM, PRKCA, PPP2R2D, AKT2, KDM3A, YWHAZ, NTRK1, F9, THBS1, CCR7, MNX1, CEACAM5, CXCR1, NOX4, NDRG1, MAP3K8, EDA2R, PIP5K1C, S100A4, CEMIP, S100A8, EDNRB, TMEM43, KIF18A, WWP1, RAB5A, MAD2L1, S100A11, NTF4, LAMB1, GSN, CASP3, ITGB2, CRYAB, CAMTA1, LDHA, RHOQ, STK38, FRZB, TIAM1, PDK4, NAT1, PCMT1, BDNF, COL13A1, PAK3, MCAM, OGT, CPEB2, NME1, HRC, UBE2S, PPARG, EI24, NQO1, LRP1, CTBP1, RIPK1, RAC3, NMU, DOK2, TPP2, MMP3, CCAR2, ZEB1, EPHA2, IL11, DNMT1, IKBKE, MAP1LC3A, ITGB1, SNAI1, TP73, CDCP1, ESR2, CLPTM1L, EDIL3, RACK1, CASP6, KL, TRIM16, PIK3R2, WT1, SNCG, PRKAA2, ARVCF, SP1, SCRIB, PITPNC1, SS18, PF4, RHOA, PPP2CA, ROCK2, BUB1, BMP4, KRT10, LAMC2, CLDN18, CPT1A, KHDRBS3, MRTFA, PDGFB, TLN2, UCHL1, VTCN1, CD99, DFFA, GLI2, CD151, SESN3, BNIP3L, OCLN, ID2, TWIST1, SDCBP, IL10, VASH1, LAMB3, ITGA8, ID4, ARHGDIB, TFAP2C, TPM1, IFI27, IRS1, PPP2R2A, CHI3L1, ADCY10, TGM1, CFLAR, NRAS, NR4A2, CD44, PHLDA2, PTPN12, GSTP1, CDKN1A, KRT17, DAPK1, TP63, TNC, SMAD3, PDCD6IP, NFKB2, CD274, ACTN4, MAVS, FOXP1, ITGB3, PTGS2, ACTG1, ANGPTL4, SPP1, S100A9, HSP90B1, PYCARD, HSPB1, PML, DOCK1, AKT3, ELANE, SBSN, RHOB, TNFRSF10B, GALNT4, BRCA1, ANKRD13C, PRKAA1, IFNG, NOS2, PTRH2, SPIB, CDK1, SATB1, ANGPTL2, PRKACA, CDH2, TUBB3, PON2, NUMBL, RAB27A, ITGAV, NTF3, GRB2, CASP2, MAP3K14, BTRC, PIK3CG, MCL1, KIF14, VIM, MAP2K4, MIA, BIRC3, CDKN3, ACP1, S100A10, SOX9, SKP1, CDKN2A, HTRA3, RELA, PRDX1, AKT1, LMO3, CAPNS1, ALDH1A1, MAP2K2, PIK3CA, HOXA9, BLTP2, ITGB1BP1, KRT18, PRKCI, PAK6, LAMA5, FASLG, JAG1, RPS6KB1, KLF5, PIK3R1, BCAR1, PLG, DUSP19, PLA2G1B, CDH5, EHMT2, DUSP4, AGK, TIMP1, PTEN, CSPG4, SCD, FOXO3, CLIC4, FBLN7, FGF1, EGFL7, CSF3, HK2, RAC1, PRDM1, TNF, ATP2A3, PTK2, ITGB4, YWHAE, CXCR4, IL4, ARHGEF28, BMF, TNFRSF1A, PIK3C2B, FBLIM1, SOD2, BMI1, GSK3B, COL17A1, MAP3K7, RAB25, ABHD4, ETV7, SFN, ME1, CRIPTO, RAD9A, CEACAM8, ERBB2, NFE2L2, TLE1, IQGAP1, SLCO1B3, NOTCH3, RAB27B, CEBPB, BRMS1, RBFOX2, IL3, TSC2, ZEB2, BID, MMP11, COPS5, PAK4, MYBBP1A, CCDC178, TGFBR1, MMP7, SFRP1, ADIPOQ, MYO5A, EPHB6, SGK1, NTRK2, ZG16B, RBP1, GLUD1, FYN, SH3GLB1, CTNNA1, MERTK, BST1, TNFRSF12A, BRCA2, RHOG, BCL2L11, RHOC, RB1, NKX2-1, EFHD2, PTK2B, ITGA2, CTNNB1, TNFSF10, GRHL2, SNAI3, EDAR, MAPK1, BCL2L2, ABL1, CALR, PPP2R5A, MMP8, PDPK1, MYH9, NTRK3, IGF2, FOSL1, CEACAM3, ARHGEF7, AR, MYC, HOXA10, ATP6V1F, OAS2, LTB4R2, LAMA1, RALGDS, IGF1R, ITGA5, EEF2K, CCN1, MAPK8, TJP1, MCF2, NOTCH1, SHC1, STAT1, PHLDA1, CSK, ITGA4, SETD2, DOC2B, LTA, YAP1, GLO1, RACGAP1, CLDN6, THY1, MST1, KRAS, TFDP1, PTPN11, CCN6, KDR, SMAD1, CEACAM1, IKZF3, NR4A1, SLPI, MSLN, CDC42, CEACAM4, LPAR1, BAG1, PIK3R3, MAPK11, PDGFRB, CYCS, CCND1, BRAF, PTPA, SRSF3, PDK1, JUN, MDK, PTK6, STX2, SKI, GNE, HTRA1, BNIP3, CD63, CRABP2, CTNND1, HSPA1A, CDK2, BCL10, HAVCR2, PLK1, GKN1, EGF, F3, FN1, MAPK14, TP53, LEF1, HMGA1, BMP2, ITGB5, MTOR, LGALS8, TRIM28, S100A7, BST2, FGF2, MET, PTPN3, COL4A2, NKX3-1, NGFR, SERPINB5, PLAT, WIPF1, CENPF, NCOA3, PAK1, XRCC5, PDCD4, HIF1A, CCDC80, ATF4, CXCL1, LATS2, RAP1A, SLC39A6, NGF, STAT3, PRNP, DYNLL2, WNT2, IKBKG, EEF1A1, CD36, PAK2, ENDOG, SERPINE1, MID1, AFAP1L1, PRP4K, CASP10, ADAMTSL1, EIF4EBP1, SNX1, HMOX1, SIRT6, BMP6, MMP2, BCL2, NUDT1, DLG1, CSF2, BIRC2, PPP1R13B, MUC4, SMAD4, ERBB4, ATF2
